Paper: PMC9370138
Gene lists read by software from the paper's tables and supplementary files (Rummagene). Names were converted to human gene symbols, whatever the organism studied; row order is not kept.

Column: nutrients-14-03228.nxml--Unnamed_0
Caption: between groups, with women having lower IL-3 and higher IL-6 and IL-7 than men (**Table 3**)  Plasmatic levels of cytokines in the studied population, stratified by genderEGFEotaxinG-CSFGM-CSFINF-A2INF- gammaIL-10IL-12 p 40IL-12 p 70IL-13IL-15IL-17IL-1 RAIL-1 aIL-1 bIL-2IL-3IL-4IL-5IL-6IL-7IL-8IP-10MCP-1MIP-1 aMIP-1 bTNF-aTNF-bVEGFRANTES
Genes (16): VEGFA, IL10, IL6, IL3, IL17A, IL13, IL4, IL15, IL5, IL2, EGF, CXCL10, CCL5, CCL2, TNF, IL7
